Paper: PMC7933519 (part 1 of 7)
Gene lists read by software from the paper's tables and supplementary files (Rummagene). Names were converted to human gene symbols, whatever the organism studied; row order is not kept.

Column: Table_7.XLSX-a-Unnamed_2; Table_7.XLSX-b-Unnamed_2
Caption: included: NR4A1, ADAMTS9, DLGAP4, GNAL, NPHP1, PRKAG2, SLC15A4, SLFN11, SYNJ2, WDR81 (Figure 4B and **Supplementary Tables 7a,b**)  Click here for additional data file
Genes (10): PRKAG2 SYNJ2 SLFN11 GNAL NPHP1 NR4A1 SLC15A4 DLGAP4 ADAMTS9 WDR81

Column: Table_5.XLSX-5b-Unnamed_2
Caption: 4u–y. In the 24 h vs. 24 h ST trial contrast KEGG pathway analysis (**Supplementary Table 5a**)  Click here for additional data file
Genes (36): MYC CAMK2G KRAS PIK3R3 MAP2K1 PAK5 MAPK3 ABL1 GAB1 CAMK2B NCK2 PRKCA ERBB4 SHC4 PLCG2 GRB2 GSK3B CAMK2A AKT3 PAK2 ERBB2 ABL2 PAK6 PIK3R1 PRKCB NRG1 PTK2 JUN STAT5A EGFR PIK3CD TGFA PIK3CA PLCG1 ARAF CDKN1A

Column: Table_5.XLSX-5c-Unnamed_2
Caption: 4u–y. In the 24 h vs. 24 h ST trial contrast KEGG pathway analysis (**Supplementary Table 5a**)  Click here for additional data file
Genes (30): PRKCA TP53 CASP9 TGFA GRB2 E2F3 KRAS PIK3R1 EGFR RASSF1 PIK3CA PLCG1 ERBB2 PIK3R3 ARAF MAP2K1 CCND1 AKT3 PRKCB STAT5A RARB CDKN1A PLCG2 E2F2 MAPK3 FHIT CDK6 ALK PIK3CD RXRA

Column: Table_5.XLSX-5d-Unnamed_2
Caption: 4u–y. In the 24 h vs. 24 h ST trial contrast KEGG pathway analysis (**Supplementary Table 5a**)  Click here for additional data file
Genes (62): PLXNB1 PRKCA SEMA4B SLIT1 ROBO2 SEMA5B PIK3CA TRPC6 SEMA3G NGEF EPHB2 PARD3 PAK5 PARD6G SEMA6D ABLIM2 RGS3 SEMA3C ABL1 MYL12B CAMK2A PLXNA4 UNC5A SEMA4G MAPK3 ABLIM1 PLXNA3 PIK3R1 CDK5 SHH GSK3B ABLIM3 PAK2 CAMK2B PLCG1 EPHA2 PLXNC1 PRKCZ PIK3CD NCK2 BMPR1B SEMA6A RGMA NEO1 PPP3R1 SLIT3 PTCH1 PAK6 DCC SSH2 PLXNA1 PIK3R3 CAMK2G PTK2 SSH1 NTN1 NTNG2 KRAS MET CDC42 SEMA3A PLCG2

Column: Table_5.XLSX-5e-Unnamed_2
Caption: 4u–y. In the 24 h vs. 24 h ST trial contrast KEGG pathway analysis (**Supplementary Table 5a**)  Click here for additional data file
Genes (67): GRB2 WNT3A PLCE1 CDC42 CAMK2A EGFR AKT3 ERBB2 PDCD4 CAV1 SDC1 ARHGEF1 MAP2K1 FGF2 CD44 ANK3 ITPR2 FZD9 IHH ITGB3 FGFR1 PIK3CD ITGB5 DCN HSPG2 ANK1 SHH VAV2 ITPR1 WNT7B IGF1R PPP1R12B TP53 PIK3R3 MYC PRKCA CDKN1A PIK3R1 WNT6 PIK3CA ITGA2 MAPK3 PPP1CC HCLS1 PTK2 TNF CCND1 MET PTCH1 WNT11 MRAS KRAS CAMK2G WNT2B MAPK11 PLCG2 PRKCB PLCG1 IL12B WNT1 CAMK2B ERBB4 VAV1 DROSHA GPC3 GAB1 ARAF

Column: Table_5.XLSX-5f-Unnamed_2
Caption: 4u–y. In the 24 h vs. 24 h ST trial contrast KEGG pathway analysis (**Supplementary Table 5a**)  Click here for additional data file
Genes (31): EGFR PIK3R3 CALML5 GRB2 TP53 IGF1R CDK6 CAMK2A PLCG2 PIK3CA PTEN CAMK2G PIK3CD PLCG1 CAMK1D KRAS E2F2 E2F3 MAPK3 MAP2K1 AKT3 CCND1 CAMK2B SHC4 PRKCB PIK3R1 TGFA CDKN1A PRKCA ARAF PDGFB

Column: Table_4.XLSX-4g-Unnamed_2
Caption: sprint exercise 30 min post and 24 h post exercise, identified 7,844 significant DMPs (**Supplementary Table 4a**)  Click here for additional data file
Genes (68): SEMA7A RASA1 PLXNA4 SEMA5B PRKCZ SEMA4G CAMK2D PPP3CA SRGAP3 SHH FYN CDC42 SSH2 SLIT3 SLIT1 ARHGEF12 PIK3R3 RGMA PLXNA1 PAK3 GSK3B SEMA3C NTN4 PTK2 PLXNA2 SEMA4F NCK1 UNC5C SSH1 MYL12A EPHB2 ROCK2 MYL12B SRC NTNG2 PTCH1 ROBO3 SEMA5A ABL1 PRKCA EFNB1 KRAS CAMK2A ROBO2 NTNG1 PIK3R1 EPHB1 CAMK2G PARD3 PARD6G EFNA3 GDF7 WNT5A PLXNB1 GNAI2 SEMA4B SEMA3A ABLIM2 SEMA6D NCK2 LRRC4C PLCG1 ABLIM3 ABLIM1 RGS3 UNC5A EPHB4 BMPR1B

Column: Table_4.XLSX-4k-Unnamed_2
Caption: sprint exercise 30 min post and 24 h post exercise, identified 7,844 significant DMPs (**Supplementary Table 4a**)  Click here for additional data file
Genes (811): CCNE1 SLC9A1 MBP TIPE3 PLIN5 RAB3GAP2 VPS13D LARP1 MEF2A SIN3A UBE2K SEMA7A RAB38 VEGFA PPRC1 SMOC2 WDR5 GDF2 BAG6 TNFSF18 DET1 WDFY2 KHDRBS1 SOX5 TNRC6B MSX1 NR1D1 ALS2 OPRM1 SPHK1 IRAK1 NOTCH2 FASTKD2 UBE2B KITLG LBH PRR5 ZIC3 PPP3CA SUMO1 TRPV1 GFI1 ITGA6 CCBE1 OSM BRMS1 TENM1 CALM2 RCN3 PRICKLE1 MTCP1 MADD CALCOCO2 AJUBA PROK1 TNF TAF4B MAGI2 MYBL2 MAPK14 XRCC6 RAD51 CASS4 SMAD9 ITCH FMN2 PRKAR2B PRKAR1A ASPSCR1 EGLN3 FOXJ1 UPF1 MECOM DEAF1 AIRE H1-5 MAPT PAX7 FYN PRR16 ERBB4 CHUK FAM107A USF2 GSN MLH1 WWOX TET3 AURKAIP1 CIDEB EIF6 ZBTB48 IRAK2 WNT10B TNIK FIS1 C1QTNF1 SVIP EED FOXK1 SFRP1 LMX1B CAND1 CRX GTF2A1 METTL3 IKZF5 ARID3A ADTRP STK25 RPS27A GSDME MORF4L2 RFX4 PARP1 ZNF485 GATA6 MAS1 SUPT5H RAI1 PSMC1 LYN MYT1 CDX4 RFC5 PRKAR1B RARG CHD7 STK10 ERCC8 HTT OGT FHOD1 ZNF300 TFE3 RPUSD4 GRM1 SMARCA4 EIF5A AKAP8 CDH13 RET SPIDR NABP2 CD300A RNF217 FLT3 ZNF292 ABLIM3 IGF1R ATF3 CCT3 ALKAL2 PTPRJ RFXANK FBLN1 LIMCH1 KDM4D SRCAP DNM2 UBA52 KDM6B ID4 C9orf72 PIK3R1 PXYLP1 GDF11 CSRNP2 ATM CDX2 ETV2 CIITA RNF41 BMPR1A CFLAR FOXA2 PPP4R3B ATG13 ETV4 VGLL2 HAS3 AHR KLF13 GIPC1 TOLLIP ZBTB16 KCTD13 NOS1AP GADD45G AGAP2 RPS6KA3 FNIP1 HEY1 TAF8 DUOXA2 TAF2 MED25 NEK1 CEBPG HTR2C TPCN1 MARK2 PSMC5 ELL LRP1 EIF2AK4 NPAS1 FLOT1 POLR2D TAOK3 POR STK39 ST18 NR3C1 MAML3 AFAP1L2 ZBTB35 PGR BRDT MTMR9 WFS1 MTF1 RORA ALOX12B CAPN2 MALT1 SMARCA1 IER2 GUCA1A BCL11B PATZ1 PHF19 SLF2 PPARD GTF2F2 DLG3 PDCD10 BICRA FASN SP7 KHDC1 BCL2L13 ATAD1 PPP1R15B SPTLC2 PHF8 RTF1 ZNF219 MIXL1 TNP2 HSPA1A VENTX ATAD5 CSNK1E ALX1 LPIN3 WDR48 RBL1 NSD2 GLI3 ACVR1 CLCF1 RNF19A ASH2L NTF3 LDLR MIF4GD CAV1 PLA2G5 TIMP2 ALOX12 RNF144A ABT1 UHRF1 E2F2 LMO4 LTB SMARCB1 BABAM2 CHI3L1 LPIN2 NEUROD2 FBH1 NOTCH4 TCF15 AIFM1 SCOC PARP9 NR2E1 MFHAS1 TCF3 ERBB3 PRDM15 GSK3B TEAD3 ROCK2 LDB1 WNT5A PSRC1 PLAC8 SH3BP4 SLK PASK MOV10 MBTPS2 PRKAA1 TBC1D5 TRIB2 ROR2 NEDD9 GLI2 AKTIP CCND3 SP4 APBB1 LHX9 IFI16 APOA2 SART3 FEZF1 PHB1 FLT1 FOXO1 HOXA3 RAB27A PSME1 ADCY3 SCARB1 CCDC62 HOXC4 RAPGEF3 EDNRB AKT2 PIH1D1 MTOR RAP1B ATF6B TBX2 CSF1 RPS27L MAP3K15 TRIM13 BANP PTPN1 PPP2R5A RREB1 PSAP ZNF821 ADAM8 SLC45A3 RARA RUNX3 PABPC1 AXIN1 LCP2 PROX1 EDN1 MAVS CLN6 GRAMD4 TRA2A PSEN1 ZNF148 BMPR1B DNMT3B PLA2G6 SOX12 AKNA GRHL2 USP21 MID1 TFAP2D CDH1 TESC SBNO2 ZNF423 TAB3 TNFSF4 XRCC5 CREM MELTF LAMTOR3 ADCY9 SIX2 CSK NGFR MAP3K1 AVPR1A NDUFA13 GBX1 SORBS1 ASH1L TP53BP1 CSRNP3 TP53 DLGAP5 DTX1 SMARCD1 NTSR1 MAML2 USP22 SIX1 SAMD4A AKNAD1 AMBRA1 PAX6 SH3RF3 EIF2AK3 ASXL1 EBF3 PFN2 MITF ZEB2 NUP62 PIK3R5 RPS6KA1 MUSK RGMB SETD3 DAB1 STK26 NFIX PAK3 ANTXR1 NFATC1 CYBA TRABD2B PTTG1IP EDRF1 MAPK8IP3 GPNMB SLC27A1 AVPR2 DDRGK1 BCAP31 APAF1 DAPK1 MT3 DCUN1D2 KMT2C NFKBIA SMARCA2 CASZ1 PAK6 POU2F1 KLF5 TAF4 SSBP3 STK24 BCLAF1 FXR1 PTEN MYF5 POMT2 NEK4 USP13 MFN2 STAG1 NTRK2 FLCN DAZL FOXF1 PDGFD E2F3 NKD2 NCK2 ERN2 TTBK1 SP1 ACACB SH2D3C DUSP5 CTIF FGF13 SPAG9 ZP3 ZFHX4 ZMIZ1 AZU1 KAT6B MICAL2 TMEM161A STAT4 POT1 RTEL1 JUP LPIN1 PPARGC1A SCAP SOX18 KDM3A LHX6 NOLC1 FOXH1 CDH2 DOK5 MAP3K4 SMAD4 NPNT BRF1 NTRK1 IL12A PRKCA CNOT8 DAXX LRRK1 AHRR RBM23 PSMD9 MED16 ZPR1 ELANE MED27 PDGFA TNFSF11 CLIP3 POU3F1 EDF1 RXRG PAK2 TYRP1 PRR5L PSMC3IP MAP2K4 INSR ANKRD31 NKX2-1 PITX2 RPS6KA5 SRCIN1 PITX1 C6orf89 MYCBP2 IL4 SSBP4 MDM2 GRIN2B SKAP1 FLT3LG MUC1 PBX4 TEAD1 CDK12 TYROBP KRAS MAP2K3 SH2D3A PTPRC AUTS2 NKX3-2 SRC SQSTM1 NOTCH1 ARHGAP8 TRERF1 NR1H4 HMGN1 H1-0 ZNF205 KMT2E FANCI RPS4X FOXM1 TGFA STAT5A AMER1 NCOA7 TP73 NAA15 UVRAG LRP5 ABCG1 ARID1B JARID2 UBE2S GRM4 NPTN CSNK2B HCFC1 PFKFB3 LAT ELF4 HNF4A CACUL1 FAS FGFR1 NLRC5 MSH2 HIPK2 KAT8 TAF1 ZNF345 ARID3B RFX2 TIAM1 WNT7B CRTC3 EDEM1 CASP10 SLF1 ACTR3 CAMK4 PKD1 BSX ZNF143 ADAM17 S100A8 TGFBR2 GLIS1 REL PAX5 HMGB2 RPTOR ZNF691 CLEC16A CASK ARL2BP RAB3GAP1 DDAH2 KEAP1 SLC39A10 MAP3K11 TFR2 DGKZ CAMTA1 NFE2L1 BMP6 CPEB1 DHX33 ELOVL5 NSF PADI2 MAPKAPK3 VRK3 RDH10 MAZ REST PRKAG1 TEAD4 SPAG8 PMF1 CTSD CNOT1 PLCG2 TP53INP1 CREB3L2 ATF7IP HDAC4 LMO7 CAMKK2 NFIC CXCR4 CHRNA3 RELB MAP4K4 APELA NEK5 FGF2 HMGCR SOX13 SH3RF1 PAX1 ZNF76 FAM168A MAMSTR ADRB2 VAMP3 SRSF5 KLF15 BCL6 WNT3A TLR6 PRKDC SLC51B CNEP1R1 HIVEP3 SEMA4C RFC4 STAP1 MIF ARID1A HBEGF WNK1 BMP7 MGMT ELK3 UNC119 PFKFB4 RUFY4 FOSL2 CREBBP MAPK10 PTGES3 ATP2B4 NLRC4 BNIP3 DUSP19 YBX3 TNFRSF11A PRKCZ NR1H3 IL6R PLGRKT ADM ZNF444 ISL1 HLF RELL1 SOX10 TICAM1 GPER1 IPPK ARHGEF10L PBX1 NUP85 TCP1 RNF187 FOXD2 MEF2C SS18L1 CNOT9 NFKB1 KLF7 LRP4 CDC14B HOXB3 PRR7 F12 PKNOX1 NPAS2 TRIP4 CCNY KAT5 RPL5 GPATCH3 ETV6 LHX5 PRKCB NSMAF ISCU ZFHX3 RGMA FOXN4 HSPBP1 MTCH1 ATAD2 H1-6 CRTC1 CD28 MAP3K5 TAOK2 COMMD1 MOB1B INPP5K KAT7 PRKAG2 TCL1B POLR2A SDR16C5 SLC11A1 ZBTB7B IRS1 JAK2 EFCAB7 ERCC1 TBP GNL3 ARRB1 SYK CEBPA ARNT2 ACTN1 CDCA2 TFEC STAT2 TBL1X MAP4K2 RNF20 BIRC2 LPAR1 PPP2CA NEURL1 NRG1 PTPN2 ADCY7 MEIS1 P2RY6 RFX5 BCAR3 CARD14 PRDM16 GNAI2 TSC2 MDK FBXO7 ING1 IKZF1 CD63 NRP1 MLXIPL FOXJ3 CDC6 INO80 RNF4 RNFT1 TNIP1 NFATC4 MOSPD1 HOXC13 CYFIP2 BCL10

Column: Table_4.XLSX-4l-Unnamed_2
Caption: sprint exercise 30 min post and 24 h post exercise, identified 7,844 significant DMPs (**Supplementary Table 4a**)  Click here for additional data file
Genes (867): GTF2A1 ATAD2 SART3 SIX1 EDRF1 RARG RAPGEF3 GSK3B KRAS NABP2 PRR5L MAPK8IP3 NTRK1 PRKAA1 TCF3 TIMP2 UBE2B PLA2G6 TENM1 MAPK8 CDC14B POLR1E MIF4GD WDR5 ETV6 SERPINB9 REST RFX2 ATAD1 LMO4 UNC119 LPAR1 ZFHX3 PHF19 APELA SIX2 WDFY2 ZBTB48 ANKRD31 LYN TIAM1 AKAP8 ADAM19 WWOX ATF6B IL4 TNP2 DGKZ VENTX LPIN1 RPUSD4 CASZ1 CHD7 HIVEP3 FMN2 MIXL1 ATM LRRK1 CSRNP3 CIITA PAX6 MYCBP2 SRC H1-0 MED27 PRICKLE1 KITLG POLR2D BSCL2 DEAF1 IRAK2 ATF3 HOXB3 DCUN1D2 ALOX12B PSAP CNOT9 MUC1 RNFT1 PPARD ARID3A RREB1 CARD14 TBP NUP62 ARHGEF10L SLF2 INO80 NOTCH2 FAM168A NFIC ID4 TBC1D5 PRKAR1A IER2 STK26 ALOX12 BCAP31 CDK12 TAF4B SP4 RPS27A PPRC1 TSC2 MECOM NEK5 SSBP4 ZNF143 LDLR SMARCA1 IPPK ZBTB16 NUP85 BCL6 MTOR TRERF1 PAK2 MTCP1 HSPH1 TFR2 GTF2F2 NRP1 SPAG9 HIPK2 NKX2-1 PROK1 ARNT2 RNF207 TP53BP1 ATF7IP DTNBP1 RBL1 PPARGC1A STK39 BCL11B FAM107A FOXN4 FH ELOVL5 LHX5 ACVR1 MADD NR2E1 WNT3 TP53INP1 AHR SMARCD1 CFLAR DNM2 CCND3 PRDM15 MIF RNF217 CREBBP MYF5 SKAP1 SP1 IRS1 GSN RNF4 CPEB1 MAPT RNF20 GLI3 CCNE1 EBF3 DET1 ZBTB7B ELF4 TCL1B ADCY7 UBE2S TOLLIP UPF1 MAS1 ERBB4 P2RY6 MGMT PRR7 CDK6 PARP9 CD28 RBM4B PRKAR2B SH3BP4 BAG6 CCDC62 ERCC8 CLEC16A ZNF300 AGAP2 NTF3 AJUBA STAT2 CLN6 EDF1 CDH1 LCP2 MBTPS2 JARID2 FXR1 AGR2 PPHLN1 LDLRAP1 DDX21 LAMTOR3 DAXX PAX5 LHX9 PDGFD SOX18 ZNF691 IL6R AVPR2 ALS2 ANTXR1 ADCY9 LDB1 ASPSCR1 RUFY4 C4BPA DHX33 TPCN1 WNT3A RXRG NOS1AP NSF RET POLR2F PABPC1 E2F2 KEAP1 ABCG1 POT1 GLIS1 TCF15 RTF1 TAOK2 CAPN2 SRSF5 ARID3B LRP5 ARL2BP SOX5 SPAG8 KMT2E WNT7B LRP1 ZP3 ZEB2 CTSD NTSR1 INSR PFKFB3 SNX1 PIK3R1 PITX1 AIFM1 USF2 ZNF485 KDM4D MED25 IRAK1 KAT7 CALM2 POMT2 ITGA3 POU3F1 CCBE1 RORA RPS27L ASXL1 ELK3 FLT3 RARA TAF1B CAMK4 PRKCB AHRR CREM PRKAG1 GRM4 TRIP4 CASK TYRP1 RFX4 PHF8 PARP1 PRKAR1B TAF2 MBP SORBS1 CHRNA3 MAP4K4 AFAP1L2 ADCY3 NKD2 FIS1 MAML3 MACROH2A1 NFATC4 HMGN1 MAGI2 POU2F1 GPER1 DTX1 CDH13 HCFC1 STAP1 HAS3 CHUK KDM3A PFN2 NLRC4 HEY1 VGLL2 PSRC1 TYROBP FOXF1 CD63 GNAS CRTC1 MITF MEIS1 NSMAF SLC51B CASP10 FOXJ3 POLR1H ZMIZ1 MSH2 TCP1 POLR2H ZFHX4 RPS6KA1 SLC45A3 NEURL1 MTMR9 BCL2L13 CUX2 SUPT5H FOXJ1 TICAM1 CXCR4 SSBP3 SPHK1 TRABD2B PDE2A TNFSF18 SMAD9 ZNF219 TNF NFKB1 CTIF FYN MAP3K15 VEGFA PASK AKTIP OAZ3 LARP1 RPL5 FGF13 MED16 AIRE SYK BANP PTTG1IP AMBRA1 TRPV2 NPNT RNF41 PRKAB1 CD300A ZNF423 SH3RF3 NR1H4 IKZF5 PMF1 FLOT1 GLI2 STAT5A RCN3 SLC39A10 CREB3L2 ZNF205 SMARCB1 GNAI2 IFI16 GADD45G ELANE LIMCH1 BNIP3 LHX6 DHX34 CASS4 EIF2AK4 FASN DUSP19 STK25 SUMO1 JUP BRDT SOX12 ZNF345 PRR5 IL12A NTRK2 OPRM1 ZNF148 RAB3GAP1 NPTN CDX2 USP21 TNFSF4 PSMC1 TEAD4 SETD3 SBNO2 NPAS2 ARID1A CRTC3 NCOR2 MTF1 PTPRC SRCAP ADRB2 GUCA1A FBH1 STK24 BMPR1A WDR48 KAT5 E2F3 MAP2K3 VRK3 FOXH1 FHOD1 ZBTB35 HOXC13 FOXK1 MAPKAPK3 MFHAS1 PRR16 NSD2 ADTRP SCARB1 SVIP ACTR3 SEMA4C RPS6KA3 AXIN1 EIF2AK3 FLT1 BCLAF1 BIRC2 PFKFB4 NCOA7 TFEC PRKAG2 POR UBA52 CDH2 CCT3 ETV2 KLF15 TBL1X NR3C1 KLF7 KAT8 LPCAT1 F12 RDH10 CAMKK2 CNOT1 MAP3K1 ISCU GFI1 TFAP2D MOV10 CACUL1 SDR16C5 MAVS RFC5 BRMS1 MID1 ZPR1 LBH PATZ1 AURKAIP1 NOLC1 PITX2 CDCA2 PDCD10 DUOXA2 WNK1 ARRB1 NDUFA13 MELTF ATP2B4 CUL4B RGMB AZU1 SLC27A1 HLF PSMC3IP PLIN5 KCTD13 NRG1 RAB27A ELOVL6 TRIM13 SH2D3A KLF5 TGFBR2 XRCC5 ZNF444 C1QTNF1 NFIX MSX1 ABT1 NPAS1 BSX KDM6B CEBPA NOTCH4 ARID1B ERN2 PTPN1 RPTOR HDAC4 RELB BICRA DDAH2 INPP5K NBAS AKT2 DOK5 HMGB2 PAX7 ZIC3 PTPN2 CCNY SMOC2 ADAM8 DNMT3B CSF1 MAZ PRKCZ MT3 NKX3-2 PTEN EFCAB7 CIDEB RFC4 COMMD1 RAB38 CALCOCO2 GRIN2B LRP4 PTPRJ HMGCR CSNK2B TET3 PIK3R5 WARS1 TRPV1 EDN1 EIF6 FAS PBX4 WNT10B WNT10A ATG13 MAPK10 TEAD1 LPIN2 PIK3CD RNF19A NLRC5 SIN3A ZNF821 BABAM2 RAD51 PKNOX1 TMEM161A TNRC6B ADAM17 PPP1R15B SLC11A1 NEK4 FLCN NAA15 GRHL2 DLG3 UBE2K AMER1 MAPK14 RAB3GAP2 NEDD9 ADIPOR2 CAMK2N1 RGMA IGF1R NEK1 MAP3K5 MAP3K11 PIH1D1 MAP3K4 SLF1 PSMC5 CYBA SPTLC2 CAV1 CNOT8 OAZ1 TBX2 TFE3 ACHE ERCC1 TGFA POLR2A BCDIN3D MYBL2 NR1H3 APOA2 LPIN3 KDM4C YBX3 ZNF76 DAB1 RFX5 TP73 DUSP5 FANCI SEMA7A AKNAD1 TIPE3 MEF2A PDGFA SH2D3C TRA2A ITGA6 EGLN3 GSDME ABLIM3 DLGAP5 REL OGT CSRNP2 GBX1 NFATC1 METTL3 ISL1 LMO7 FOXA2 HBEGF RAP1B RUNX3 CSNK1E DYNC1H1 XRCC6 BCL10 CDX4 NOTCH1 TESC TENT4B BMP7 MFN2 SRCIN1 KMT2C PROX1 ARHGAP8 S100A8 FBXO7 DDRGK1 HTR2C HECW1 CDC6 MOSPD1 MDM2 PLAC8 FBLN1 PPP2R5A ETV4 USP13 PSMD9 SAMD4A RTEL1 MLH1 SH3RF1 CLIP3 FOXM1 TAF4 PLA2G5 FNIP1 STK10 SMARCA4 CAND1 RBM23 EIF5A HSPA1A TEAD3 FASTKD2 HNF4A PXYLP1 ADM GRAMD4 TNIK SPIDR APAF1 ROR2 MAP4K2 WNT5A UVRAG SRPK2 C9orf72 MAMSTR MALT1 NFKBIA PSEN1 HOXC4 PBX1 ACTN1 AUTS2 ERBB3 BRF1 IKZF1 SCAP CAMTA1 ALDH1A2 GDF2 TAB3 FOXD2 PLGRKT ELL NR1D1 FLT3LG BMPR1B TAOK3 RPS6KA5 NGFR TAF1 MLXIPL PRKCA MAP2K4 ALX1 TP53 FGFR1 FEZF1 ASH2L HTT GIPC1 PSME1 ALKAL2 OSM PPP3CA TNFSF11 BMP6 LTB SFRP1 ZC3H10 FOXO1 H1-5 EHMT1 RELL1 HSPBP1 PAK6 EDNRB GDF11 CYFIP2 CNEP1R1 SOX10 TAF8 RFXANK ATG4B ACACB SMAD4 LMX1B USP22 VAMP3 AKNA STAT4 KHDC1 VPS13D ZNF292 TERF2 SQSTM1 SS18L1 JAK2 SCOC MORF4L2 HOXA3 UHRF1 MEF2C GPNMB STAG1 TRIB2 PRKDC PLCG2 ROCK2 CHI3L1 PGR MARK2 RNF144A CRX PAX1 SLC9A1 NCK2 H1-6 SP7 PPP4R3B C6orf89 PPP2CA ITCH ATAD5 SORL1 DAZL FGF2 EDEM1 APOB PTGES3 AVPR1A GNL3 PRDM16 DAPK1 ST18 APBB1 LAT MOB1B SMARCA2 GPATCH3 MAML2 ING1 SOX13 EED PAK3 NFE2L1 RNF187 CEBPG PHB1 NEUROD2 ASH1L BCAR3 TNFRSF11A GATA6 TNIP1 RPS4X MICAL2 MYT1 MTCH1 FOSL2 KAT6B RAI1 MUSK WFS1 PADI2 KHDRBS1 KLF13 PKD1 TTBK1 SLK GRM1 MDK TLR6 CLCF1 CSK

Column: Table_4.XLSX-4m-Unnamed_2
Caption: sprint exercise 30 min post and 24 h post exercise, identified 7,844 significant DMPs (**Supplementary Table 4a**)  Click here for additional data file
Genes (809): LDLR LMO7 ERCC1 NFKBIA FGF2 BANP ZNF143 GRAMD4 GRM4 KCTD13 H1-6 TNIP1 RAD51 GTF2F2 APOA2 RFX2 ELK3 BCL11B PPP3CA UNC119 ASH2L SSBP4 WNT10A BCLAF1 UBE2B FAM168A CCBE1 RNF217 TERF2 DUSP5 HBEGF OAZ3 RXRG RFC4 GSN GBX1 ATG4B RNF144A RPS6KA5 CLIP3 ITGA3 RBM23 MAML3 SORBS1 STK24 NTF3 WARS1 SMAD4 DDX21 HECW1 BRDT CDH1 GATA6 RPS6KA3 CDX4 DLG3 SAMD4A SRSF5 LRRK1 TNP2 MAML2 POLR1E EIF6 ZFHX4 UBE2S SMAD9 C6orf89 FNIP1 ETV2 DAB1 RPS4X NUP85 CTIF ZNF148 ERBB3 RPTOR SKAP1 RNFT1 GLIS1 FANCI PSMC3IP POLR2A FOXH1 PRKAR1B SOX13 ANTXR1 FAM107A STK39 CD28 TLR6 RGMB STK10 ZP3 CASK GLI3 KRAS SOX18 POLR2H ZNF485 TET3 PAK6 DCUN1D2 PDCD10 GPNMB ARID3B CSK CDC14B NR1H4 WNT5A GDF2 FLT3 IER2 MDM2 PHF19 ZFHX3 RPS27L ALX1 P2RY6 EDRF1 PSMC5 CARD14 FOXK1 AHR TAF4B NEK5 PSRC1 WNT10B SPIDR IFI16 POLR1H PADI2 DTX1 PTPRC GPER1 TBP GRIN2B TRIP4 RNF19A IPPK TNFSF18 ZNF423 KMT2E SBNO2 ERN2 NOS1AP BMPR1A NPAS1 EIF5A HEY1 NR1H3 PIK3R5 ARID1B TRIB2 SLF1 CPEB1 RGMA ADCY3 DUSP19 MUSK AKT2 UBE2K LRP5 PARP9 HOXA3 PLCG2 MIF4GD ZNF345 SRCIN1 MYF5 TEAD1 H1-0 PARP1 CAV1 BRMS1 ADAM17 GTF2A1 TAB3 MBTPS2 NSD2 CCND3 SLC11A1 AUTS2 FOXM1 DDRGK1 INO80 ZC3H10 CDX2 MAPK10 MAPK8 PTPN1 CD63 ASPSCR1 APOB FLOT1 WNK1 ANKRD31 HTR2C RNF207 LPIN3 FASTKD2 FAS TNFRSF11A TBX2 RBL1 PAK3 FOXN4 RBM4B TIPE3 TFR2 LBH MSH2 MOSPD1 KLF13 RAP1B LDB1 SSBP3 CNOT1 LPIN2 GSDME NEUROD2 PRKDC GNL3 MTCP1 SQSTM1 AKNAD1 STAP1 NOTCH1 MAGI2 TCP1 CSNK1E MTOR PRKCB KLF5 VRK3 LAT TESC NEDD9 H1-5 TAF4 PRKAG1 SERPINB9 BCAR3 EIF2AK4 NFATC4 CHD7 NKX3-2 USP22 IL6R ZNF691 MED25 TAF2 KLF7 SETD3 ASH1L RTF1 ALKAL2 PRDM15 SART3 BRF1 LMX1B ACVR1 MACROH2A1 SOX10 PDGFD ZNF444 FYN SLC51B CUL4B KLF15 PRKAR1A PGR IL4 SMARCA1 RARG FBH1 STK25 ATG13 TAF1 MAVS PROX1 DOK5 ALS2 HSPH1 NPAS2 TGFA MAP3K5 ARHGAP8 SH2D3A PRKAA1 RAB27A SLC9A1 SEMA7A NOTCH4 PHF8 LRP4 PTGES3 CD300A FIS1 PXYLP1 RREB1 FOXJ1 TAOK2 DHX33 TCF3 NBAS NPNT MAP3K4 FOXA2 MICAL2 TMEM161A DEAF1 CCNE1 FGF13 RNF41 ZBTB7B SMARCA2 CNOT9 PRKCZ SIN3A NAA15 GDF11 BMPR1B SIX1 RPS6KA1 CAMTA1 EDEM1 ERCC8 PHB1 ALOX12B SRPK2 REL VENTX REST XRCC6 CASP10 PTTG1IP HOXB3 CHI3L1 KHDC1 PRR16 PITX1 FBLN1 ABLIM3 TNF LARP1 WDFY2 PLGRKT PAK2 MAPK14 NOLC1 NFATC1 ZNF300 SH3RF1 CASZ1 APBB1 PPRC1 POMT2 TFAP2D PROK1 MUC1 AVPR2 RELB ATF7IP NTRK2 PITX2 WNT3 FMN2 LTB MT3 MAPK8IP3 CIDEB PIK3R1 INPP5K AKNA AGR2 NRG1 LPAR1 CREM PPP2CA KEAP1 TNFSF11 ACTN1 CTSD AZU1 PSEN1 PRKAG2 CLCF1 AJUBA PDE2A SS18L1 ZNF219 TAF1B TCL1B MAP3K15 RCN3 NEK1 PLA2G6 RPUSD4 NCOA7 EDF1 AHRR BAG6 AIFM1 METTL3 SYK ZNF292 KMT2C AURKAIP1 SRC LRP1 CCDC62 WNT7B ZBTB16 PRICKLE1 PRKAR2B CDK12 STK26 PASK MEIS1 SOX5 CRTC1 ATAD2 PATZ1 PKD1 LIMCH1 ETV6 TICAM1 MGMT NPTN MELTF GNAI2 ARHGEF10L FLT3LG NKD2 RARA SPHK1 PAX5 NDUFA13 NFIC FXR1 NR2E1 MDK CEBPA KAT8 PRR5L CDH2 SMARCD1 PLAC8 EFCAB7 MBP CXCR4 PAX7 FOXJ3 MLH1 EDNRB RAPGEF3 S100A8 ERBB4 KITLG TAF8 PRKAB1 LMO4 TRABD2B TBC1D5 RAB3GAP2 BCAP31 DTNBP1 MAP3K1 ATF3 DHX34 ELL YBX3 CDK6 ABT1 CHRNA3 GADD45G CUX2 SNX1 CLN6 HAS3 RFC5 MITF SFRP1 NR3C1 MED16 TTBK1 PRR7 WDR48 SUPT5H CNEP1R1 KDM3A RNF20 PPARD DAZL BSX SP7 PRR5 ARL2BP KAT6B PSMD9 KAT7 WNT3A POLR2D ZPR1 CDC6 RNF4 HMGB2 GSK3B SRCAP ID4 E2F2 ARNT2 NEURL1 CSNK2B AIRE FOXO1 TP73 CDCA2 MYBL2 UPF1 CASS4 PSAP ATAD5 PPP1R15B CNOT8 CREBBP NLRC4 HMGN1 EBF3 OPRM1 STAT4 ROR2 F12 USF2 JAK2 AMER1 ADTRP CCNY BCL2L13 MAMSTR FLCN ADAM8 POU2F1 HOXC4 XRCC5 BICRA USP13 IL12A CFLAR TENT4B RTEL1 MTF1 PTEN WDR5 OGT STAT2 BMP6 NTRK1 TAOK3 DET1 APAF1 SDR16C5 ZBTB35 BMP7 TENM1 PPHLN1 JARID2 MAS1 ATAD1 KDM6B PSME1 RFX4 TOLLIP ST18 PDGFA PBX4 AFAP1L2 LAMTOR3 PBX1 PAX1 RET APELA DLGAP5 NCK2 C4BPA HSPBP1 ZEB2 CREB3L2 CAMKK2 SLC27A1 CCT3 RUNX3 ZBTB48 DAXX SLC39A10 TGFBR2 PFN2 MAP2K3 SH2D3C NCOR2 SUMO1 LCP2 TP53INP1 ITCH CAMK2N1 CAND1 NLRC5 OAZ1 CDH13 MAP3K11 ING1 TP53BP1 ARID3A PPARGC1A VEGFA BCL10 NFE2L1 TRERF1 VGLL2 NUP62 NOTCH2 ALDH1A2 FOXD2 IRAK2 LHX6 ELANE SIX2 SEMA4C NEK4 TRA2A KDM4D JUP GRHL2 WWOX CEBPG TIMP2 MLXIPL SVIP HSPA1A CHUK PLA2G5 TNFSF4 IRS1 EED PAX6 AKAP8 TEAD3 MORF4L2 RPL5 LYN EDN1 HIPK2 ATP2B4 MYT1 HOXC13 CALM2 MAZ RORA POU3F1 MFHAS1 SP4 MIXL1 PSMC1 TBL1X BABAM2 IGF1R PIH1D1 TFE3 DAPK1 MAP4K4 MTCH1 MADD CRX CIITA STAT5A POLR2F CACUL1 TIAM1 HIVEP3 NSF ISL1 TYROBP CAMK4 MYCBP2 RNF187 MEF2A PRDM16 TNRC6B CYFIP2 CSF1 DNM2 TFEC NRP1 PTPRJ SMARCB1 MOV10 ADRB2 CRTC3 GPATCH3 SMARCA4 GRM1 C1QTNF1 ADAM19 UHRF1 MALT1 PABPC1 ABCG1 ETV4 HDAC4 NGFR COMMD1 BCL6 FGFR1 GFI1 ALOX12 FHOD1 BCDIN3D SOX12 MAP4K2 LPIN1 ELF4 ADCY9 IRAK1 FOXF1 SORL1 BIRC2 MSX1 SH3RF3 PKNOX1 PRKCA RPS27A INSR AKTIP OSM MEF2C MAPT MARK2 ASXL1 RAI1 ARRB1 FOSL2 MID1 TNIK HCFC1 CSRNP2 E2F3 NR1D1 ACTR3 RFXANK VAMP3 SPAG8 ZNF76 KHDRBS1 ZIC3 MAP2K4 MED27 FEZF1 USP21 FLT1 NABP2 EGLN3 PIK3CD TP53 SP1 MECOM WFS1 AXIN1 UBA52 SPAG9 HMGCR HNF4A IKZF5 RFX5 IKZF1 ARID1A MIF PMF1 ZNF821 SMOC2 RELL1 GLI2 ZMIZ1 LHX9 ADCY7 DNMT3B SLF2 NFIX SLK KDM4C NFKB1 ROCK2 LPCAT1 HLF ITGA6 TCF15 RAB3GAP1 NKX2-1 ATF6B KAT5 PPP2R5A STAG1 POT1 CSRNP3 MAPKAPK3 SCAP LHX5 ATM EIF2AK3 TEAD4
